Paper: PMC13733895
Gene lists read by software from the paper's tables and supplementary files (Rummagene). Names were converted to human gene symbols, whatever the organism studied; row order is not kept.

Column: sciadv.aeg1718_sm.pdf-6-Gene
Genes (5): ABCA1, ABCG1, ARG1, IL10, IL4
